Paper: PMC9791433
Gene lists read by software from the paper's tables and supplementary files (Rummagene). Names were converted to human gene symbols, whatever the organism studied; row order is not kept.

Column: mmc2.xlsx-ST3-Unnamed_8; mmc2.xlsx-ST4-Unnamed_22
Caption: myocardial infarction, stroke, aortic aneurysm, and blood pressure GWAS catalog or UK Biobank (UKBB) (**Table S1**)  Document S2. Table S1–S9
Genes (1044): AAGAB, AASS, ABCC4, ABHD2, ABI2, ABL2, ACVR2A, ADAMTS17, ADAMTS6, ADAMTSL5, ADARB1, ADCY9, AEBP2, AFAP1, AFF1, AFG2A, AFTPH, AGAP3, AGGF1, AGO2, AGTPBP1, AKAP10, AKAP12, AKAP7, ALS2, AMBRA1, AMD1, AMOTL1, AMY2B, ANK3, ANKAR, ANKH, ANKHD1, ANKIB1, ANKRD11, ANKRD12, ANKRD13C, ANKRD17, ANKRD36, ANKRD36C, ANKRD42, ANXA7, AP4E1, APBB2, APLF, APPL1, ARFGEF1, ARHGAP10, ARHGAP12, ARHGAP26, ARHGAP29, ARHGAP35, ARHGAP5, ARHGEF10L, ARHGEF12, ARHGEF28, ARID1A, ARID1B, ARIH2, ARL13B, ARL8B, ASAP1, ASAP2, ASH1L, ASPH, ASPHD1, ASXL1, ATAD1, ATAD2B, ATE1, ATF7IP, ATG7, ATM, ATP2B4, ATP5F1C, ATP6V0A1, ATP9A, ATP9B, ATXN1, ATXN10, ATXN2, ATXN7, AURKA, BABAM1, BACH1, BANP, BARD1, BAZ1A, BBS9, BBX, BCAR3, BIRC6, BIVM, BLOC1S3, BMP1, BMP2K, BMPER, BMPR2, BNC2, BPTF, BRD10, BRPF3, BRWD1, BTAF1, BTBD10, C1orf50, C2orf42, CACTIN, CAMKMT, CAMLG, CAMSAP1, CAMSAP2, CAPRIN2, CAPZA1, CARD6, CARF, CARNMT1, CBFA2T2, CBL, CCDC126, CCDC134, CCDC14, CCDC40, CCDC66, CCDC7, CCDC88A, CCDC9, CCDC90B, CCDC91, CCNB1, CCSER2, CCZ1, CCZ1B, CD2AP, CDC14B, CDC42BPB, CDK13, CDK14, CDK17, CDK8, CDR2, CDYL, CDYL2, CEP128, CEP192, CEP350, CEP70, CEP85L, CES2, CHD1L, CHD2, CHD6, CHD9, CHMP5, CHSY1, CLASP1, CLASP2, CLEC16A, CLIP1, CLIP2, CLNS1A, CLPX, CMTM7, CNIH3, CNOT1, CNOT6, CNOT6L, CNST, CNTROB, COA1, COG3, COP1, CORO1C, CPNE1, CPSF6, CRAMP1, CRCP, CREB3L1, CREB3L2, CREBBP, CRIM1, CRKL, CRPPA, CRY2, CSGALNACT2, CSNK1G3, CSPP1, CSTF3, CTBP1, CTBP2, CTCF, CUL3, CUL5, CUX1, CWF19L2, CYP24A1, CYP51A1, DAGLB, DCAF17, DCBLD2, DCLK2, DCP1A, DCUN1D4, DDX21, DDX6, DEK, DENND1A, DENND4C, DGKD, DGKE, DHDDS, DHRS3, DHTKD1, DHX33, DHX34, DIP2C, DIPK2A, DISC1, DLC1, DLG1, DNA2, DNAH14, DNAI4, DNAJB12, DNAJC16, DNAJC2, DNAJC3, DNTTIP2, DOCK1, DOCK5, DOP1B, DPY19L1, DRAM1, DROSHA, DST, DYM, DYNC1H1, DYNC1LI1, DYNC2H1, DYNC2I1, DYRK1A, ECPAS, ECSIT, EDC3, EEF1AKMT1, EEF2K, EEFSEC, EFCAB13, EGLN1, EHBP1, EHMT1, EIF2AK2, EIF4G3, ELF2, ELK4, ELMOD3, ELP3, EMB, EMC2, EMSY, ENC1, ENGASE, EP300, EPB41L2, EPB41L5, EPHB4, EPN2, EPS15, ERBB2, ERBIN, ERC1, ERCC6, ERCC6L2, ERI3, ESYT2, ETFA, ETV6, EVC2, EVI5, EXO5, EXOC6, EXOC6B, EXOSC1, EXTL3, EYA3, EZH2, FAM114A2, FAM120A, FAM13B, FAM193A, FAM193B, FAM216A, FAM228B, FAM53B, FANCL, FARP2, FARS2, FARSA, FAT1, FBXL13, FBXL5, FBXO11, FBXO9, FBXW4, FBXW7, FBXW8, FCHO2, FCHSD2, FGD4, FGD6, FGFR1, FGGY, FHIP2A, FIP1L1, FKBP3, FKBP8, FLI1, FMNL2, FNBP4, FNDC3B, FNTA, FOCAD, FOSL1, FOXJ3, FOXK2, FOXP1, FRMD4A, FRYL, FTO, FUT8, G3BP1, GABPB1, GAK, GALK2, GAN, GAPVD1, GCAT, GCLM, GCN1, GCNT1, GFM2, GGA3, GIGYF2, GLCCI1, GLE1, GLIS3, GLS, GMIP, GNAQ, GNB4, GOLGA1, GOLM2, GON4L, GOSR1, GPATCH2L, GPBP1, GPBP1L1, GRB10, GRHPR, GSE1, GSK3B, GTF2F2, GTF2I, GTF3C2, HABP4, HACE1, HADHB, HAGH, HAS2, HDAC9, HECTD1, HECTD2, HECTD4, HECW2, HERC1, HERC4, HERPUD2, HIBADH, HIPK2, HIPK3, HMGCL, HNRNPC, HNRNPM, HOMER1, HOOK3, HPS4, HPS5, HTT, HYCC1, IBTK, IFFO1, IFT46, IGF1R, IGF2BP2, IGF2BP3, IKBKB, ILKAP, ILRUN, INO80, INTS2, IPO7, IRAK3, ITFG2, ITGB8, ITPKC, KANK1, KANK2, KANSL1L, KAT6B, KATNAL2, KDM1A, KDM1B, KDM4B, KDM4C, KDM8, KHDC4, KHDRBS1, KIAA0319L, KIAA1549L, KIF20B, KIFAP3, KLHDC10, KLHDC4, KLHL2, KLHL24, KLHL8, KMT2C, KMT2E, KPNA5, KRABD5, KRIT1, LARP1B, LARP4, LARP4B, LCAT, LCOR, LDLR, LDLRAD3, LEPROTL1, LHFPL2, LIFR, LMBR1, LMBR1L, LMF1, LMO7, LMTK2, LPAR1, LPGAT1, LPP, LRBA, LRCH3, LRP11, LRP6, LZIC, MAD1L1, MALT1, MAML2, MAN1A2, MAN2A1, MANBA, MAP2K4, MAP3K1, MAP3K4, MAP3K5, MAPK8, MAPK9, MAPKAP1, MARK4, MBOAT2, MCU, MDN1, MED13L, MED4, MEIS3, MEMO1, MET, METTL25, METTL3, METTL6, METTL8, MFN1, MFSD8, MGA, MGAT5, MIA2, MIB1, MIER1, MIER2, MIGA1, MIMS1, MINDY3, MIPOL1, MITD1, MKLN1, MLH3, MLLT1, MLYCD, MNT, MOCOS, MORC3, MOV10L1, MPZL1, MRPL2, MRPL22, MRPL30, MRPS35, MRRF, MRTFA, MSANTD3, MSH3, MTCL1, MTHFD2L, MTNAP1, MTO1, MTR, MTRF1, MYO10, MYO9A, MYO9B, N4BP2L2, NAA16, NAA25, NAA35, NAALADL2, NAB1, NAV3, NAXD, NBAS, NCOA2, NCOA3, NCOA6, NCOR1, NCOR2, NDUFA10, NDUFS1, NECTIN3, NEIL3, NEK1, NEK4, NEK6, NEK9, NEMF, NF1, NFAT5, NFATC3, NFIB, NFIX, NFKB1, NFX1, NIPBL, NLK, NMNAT1, NNT, NOL10, NOLC1, NOM1, NOX4, NPEPPS, NPHP1, NPM1, NRG1, NRIP1, NSD1, NSD2, NSD3, NUDC, NUFIP2, NUP205, NUP54, NUSAP1, ODR4, OGA, OGDH, OGG1, OMA1, ORC4, OSBPL10, OTUD4, PAFAH1B2, PAIP2, PAK1IP1, PAK2, PAN3, PANK3, PAPPA, PAPPA2, PAPSS1, PARD3, PARG, PARP8, PATL1, PCCA, PCDH7, PCED1B, PCMTD1, PCNT, PCNX1, PCNX2, PDCD11, PDE3A, PDE4D, PDE7B, PDE8A, PDHX, PDIA3, PDK1, PDLIM5, PDS5A, PEAK1, PEX6, PGAP1, PHACTR4, PHC3, PHF12, PHF20, PHF21A, PHIP, PHKB, PHLDB2, PI4KB, PIAS2, PICALM, PIK3C3, PIK3R1, PIKFYVE, PILRB, PIP5K1C, PITPNB, PLCE1, PLEKHM2, PLEKHM3, PLOD2, PLPBP, PLXNA2, PMS1, PNN, POGZ, POLI, POLR2A, POLR3C, POMT1, PPA2, PPFIA1, PPP1R13B, PPP1R21, PPP3CC, PPP4R1, PPP4R3A, PPP6R2, PPWD1, PRDM2, PRDM5, PRELID2, PRKAR1B, PRKCA, PRKCE, PRKD3, PRPSAP1, PRRC2B, PSD3, PSEN1, PTBP2, PTBP3, PTGES3, PTK2, PTP4A2, PTPN12, PTPN13, PTPRA, PTPRG, PUM1, PUM2, PWWP2A, QRICH2, QSER1, QTMAN, R3HDM1, RAB11FIP1, RAB11FIP5, RAB23, RAB3IP, RAB6A, RABGEF1, RAD18, RAD23B, RALBP1, RANBP17, RANBP9, RAPGEF2, RARS1, RASA2, RASA3, RBM23, RBM33, RBM39, RBM6, RBMS3, RBPMS, RC3H1, RCL1, RELB, RELL1, REPS1, RERE, REV1, REXO4, RGS12, RHBDD1, RHOBTB3, RICTOR, RILPL1, RIMS1, RIPK1, RLF, RMDN3, RNASEH2B, RNF111, RNF13, RNF138, RNF169, RNF170, RNF19B, RNF217, RNF24, RNF38, ROR1, RPA1, RPAP2, RPRD1B, RPS6KC1, RREB1, RSF1, RSRC1, RUFY2, RUNX1, RUSC2, RYK, SACS, SAFB2, SAMD11, SAMD3, SAMD4A, SANBR, SATB2, SCAF11, SCAF8, SCAP, SCLT1, SCMH1, SCYL2, SDHAF2, SEC11A, SEC22A, SEC24B, SELENOI, SEMA4B, SENP2, SENP5, SENP6, SEPTIN10, SEPTIN9, SETBP1, SETD2, SETD3, SETD5, SGMS1, SGTB, SH3PXD2A, SH3RF1, SHC3, SHKBP1, SHLD2, SHOC1, SHOC2, SHPRH, SIPA1L1, SIPA1L3, SIRAL2, SIRT5, SKA3, SKIL, SLAIN2, SLC11A2, SLC15A4, SLC22A3, SLC25A16, SLC25A26, SLC30A6, SLC37A3, SLC38A1, SLC39A10, SLC39A8, SLC41A2, SLC43A1, SLC45A4, SLC4A7, SLC60A2, SLC6A6, SLC7A6, SLC8A1, SLF2, SLMAP, SLTM, SLX4IP, SMAD5, SMARCA5, SMC3, SMG1, SMO, SNRK, SNX11, SNX13, SNX14, SNX25, SNX5, SOBP, SOS2, SP100, SP3, SPAG16, SPATA6, SPATS2, SPECC1, SPECC1L, SPIDR, SPPL3, SRBD1, SRCAP, SRFBP1, SRSF4, SSH2, ST3GAL3, ST3GAL6, ST7L, STAU2, STIP1, STK3, STK39, STK40, STRN3, STX1A, STX6, SUCLG2, SUCO, SUMF1, SUPT20H, SUZ12, SWT1, SYNCRIP, SYNE1, TAB2, TAF2, TANC1, TAOK3, TARS2, TASOR, TASOR2, TBC1D1, TBC1D12, TBC1D31, TBCD, TBCEL, TBCK, TBPL1, TDRD3, TEAD1, TEP1, TERF2, TET1, TET2, TEX10, TEX2, THAP4, THSD1, THSD4, TIMM23, TLK1, TLR6, TMCC1, TMEFF1, TMEM135, TMEM138, TMEM161B, TMEM165, TMEM181, TMEM245, TMEM87B, TMEM91, TMTC2, TNFRSF11A, TNFRSF21, TNIK, TNPO1, TNPO3, TOLLIP, TOP1, TPCN1, TPST1, TRAF5, TRERF1, TRIM11, TRIM2, TRIM33, TRIM35, TRIO, TRIT1, TRNT1, TRPC1, TRPM7, TRPS1, TTBK2, TTC28, TTC3, TTC39C, TTC7A, TTLL7, TUBGCP3, TULP4, TUT4, TUT7, UBA2, UBAP2, UBASH3B, UBE2J2, UBE2K, UBE2Q2, UBE3A, UBE3D, UBQLN1, UBR1, UBR2, UBR3, UBR5, UBXN2A, UBXN7, UCHL3, UGCG, UGGT2, UHRF2, UIMC1, UPF2, URI1, USP10, USP25, USP3, USP4, USP45, USP48, USP7, UTP18, UTRN, UXS1, VAMP3, VAPB, VEGFC, VIRMA, VMP1, VN1R1, VPS13A, VPS13C, VPS13D, VPS35L, VPS36, VPS37A, VRK1, VWA8, WDR20, WDR33, WDR37, WDR41, WDR7, WDR89, XPNPEP3, XPO1, XYLT1, YAF2, YPEL2, YTHDF2, YY1AP1, ZBTB1, ZBTB11, ZBTB35, ZBTB44, ZBTB46, ZBTB8A, ZC3H12C, ZC3H6, ZC3H7B, ZC3HC1, ZCCHC2, ZCCHC7, ZDBF2, ZDHHC21, ZEB1, ZFAND6, ZFAT, ZFC3H1, ZFHX3, ZFHX4, ZFPM2, ZFYVE26, ZGRF1, ZKSCAN1, ZMIZ1, ZMYM4, ZMYND8, ZNF124, ZNF133, ZNF142, ZNF148, ZNF215, ZNF236, ZNF292, ZNF346, ZNF362, ZNF398, ZNF423, ZNF512, ZNF514, ZNF516, ZNF525, ZNF532, ZNF544, ZNF562, ZNF585B, ZNF586, ZNF587, ZNF608, ZNF609, ZNF626, ZNF638, ZNF644, ZNF652, ZNF680, ZNF766, ZNF79, ZNF800, ZNF827, ZNF841, ZNF91, ZRANB1, ZSWIM6, ZUP1, ZZEF1

Column: mmc2.xlsx-ST5-Unnamed_4
Caption: myocardial infarction, stroke, aortic aneurysm, and blood pressure GWAS catalog or UK Biobank (UKBB) (**Table S1**)  Document S2. Table S1–S9
Genes (17): COG3, CUL3, EFCAB13, FAM228B, FARSA, HPS4, KIAA1549L, MPZL1, MTNAP1, OMA1, PEX6, QRICH2, SHC3, SLC15A4, ZNF124, ZNF586, ZNF800

Column: mmc2.xlsx-ST6-Unnamed_15
Caption: myocardial infarction, stroke, aortic aneurysm, and blood pressure GWAS catalog or UK Biobank (UKBB) (**Table S1**)  Document S2. Table S1–S9
Genes (96): ABL2, AFAP1, ANKRD12, ANKRD36, ARHGAP12, ARHGEF12, ASXL1, ATP5F1C, ATXN2, BNC2, CAMSAP1, CCDC66, CEP70, CEP85L, CHD9, COG3, CRKL, CRY2, CUL3, DOCK5, DYNC1H1, EEF1AKMT1, EFCAB13, EMB, EPHB4, EVC2, FAM114A2, FAM193B, FAM228B, FARSA, FBXW7, FOXK2, FUT8, GTF3C2, HOOK3, HYCC1, KIAA1549L, LARP4, MED13L, MET, MPZL1, MRPS35, MSH3, MTNAP1, NBAS, PAK2, PDCD11, PDE7B, PDS5A, PEAK1, PEX6, PHC3, PIP5K1C, PPWD1, PRKCA, QRICH2, REXO4, RIPK1, RNF24, RPS6KC1, SAMD11, SAMD3, SEMA4B, SEPTIN10, SETD3, SHC3, SHKBP1, SHOC1, SLC15A4, SLC4A7, SPATS2, STK39, STRN3, STX1A, TANC1, TASOR2, TBCD, TPST1, TRPS1, TULP4, UBE2K, UBE2Q2, UIMC1, VWA8, XPO1, XYLT1, YY1AP1, ZBTB35, ZFC3H1, ZKSCAN1, ZNF124, ZNF292, ZNF362, ZNF800, ZNF827, ZSWIM6

Column: mmc2.xlsx-ST8-Unnamed_6
Caption: myocardial infarction, stroke, aortic aneurysm, and blood pressure GWAS catalog or UK Biobank (UKBB) (**Table S1**)  Document S2. Table S1–S9
Genes (7): ANKRD36, EPHB4, FOXK2, PDS5A, SLC4A7, UBE2Q2, ZKSCAN1

Column: mmc2.xlsx-ST9-Unnamed_5
Caption: myocardial infarction, stroke, aortic aneurysm, and blood pressure GWAS catalog or UK Biobank (UKBB) (**Table S1**)  Document S2. Table S1–S9
Genes (12): ANKRD36, CEP85L, EPHB4, FBXW7, GTF3C2, LARP4, PDS5A, SHKBP1, SLC4A7, TASOR2, UBE2Q2, ZKSCAN1
